Paper: PMC8785551
Gene lists read by software from the paper's tables and supplementary files (Rummagene). Names were converted to human gene symbols, whatever the organism studied; row order is not kept.

Column: 13287_2022_Article_2708.nxml--Genes
Caption: corresponding primers were designed and synthesized by Shenggong Bioengineering Co., Ltd. (Beijing, China; Table **1**)  Primers used for qRT-PCROPGTNF αOSMCCL3OPNOCNPPARγ2FAB4actin
Genes (5): TNFRSF11B, SPP1, OSM, BGLAP, CCL3
